Source: Rummagene, which extracts columns of genes from supplementary tables. Genes are given as human symbols even where the study used another organism, and not in the table's order.

Genes (5): CCL3, CCL4, CCL5, CCR5, CXCR4
Column: 13104_2019_Article_4785.nxml--Unnamed_0
Caption: For CCL**3**  Mean (SD) plasma endogenous progesterone level (ng/µl) in Association with ≥ 2 fold change in chemokine and chemokine receptors in women not on hormonal contraceptionCCL3CCL4CCL5CCR5CXCR4

Paper: PMC6857346
